Source: Rummagene, which extracts columns of genes from supplementary tables. Genes are given as human symbols even where the study used another organism, and not in the table's order.

Genes (7): ALKBH5, IGF2BP2, METTL14, METTL3, RALYL, WTAP, YTHDF2
Column: nihms-2018600.nxml-Table_1-Type

Genes (11): CISH, EGFR, ETS1, FEN1, FZD10, IL11, LYPD1, MAP3K8, POU5F1, SERPINE2, USP48
Column: nihms-2018600.nxml-Table_1-Effect_of_m6A_on_mRNA

Genes (9): ALKBH5, FTO, IGF2BP1, METTL14, METTL3, METTL5, VIRMA, YTHDC1, YTHDF2
Column: nihms-2018600.nxml-Table_2-Type

Paper: PMC11545962
